Paper: PMC5600616
Gene lists read by software from the paper's tables and supplementary files (Rummagene). Names were converted to human gene symbols, whatever the organism studied; row order is not kept.

Column: v1.xml-Table_1-GPCR
Genes (12): CCR1, CCR2, CCR3, CCR4, CCR5, CCR6, CCR7, CXCR1, CXCR2, CXCR3, CXCR4, CXCR5

Column: v1.xml-Table_2-GPCR
Genes (62): ACKR3, ADGRV1, ADORA2A, ADORA2B, ADRB2, CALCR, CCKBR, CCR1, CCR10, CCR2, CCR3, CCR4, CCR5, CCR6, CCR7, CCR8, CCR9, CCRL2, CELSR1, CELSR2, CELSR3, CNR1, CNR2, CX3CR1, CXCR1, CXCR2, CXCR3, CXCR4, CXCR5, CXCR6, CYSLTR1, EDNRA, F2R, FZD3, FZD6, GPER1, GPR132, GPR183, GPR34, GPR65, GPR82, LPAR1, LPAR3, LPAR5, LTB4R, MRGPRF, NTSR1, NTSR2, P2RY11, P2RY8, PTGER1, PTGER2, PTGER3, PTGER4, S1PR1, S1PR2, S1PR3, S1PR4, TAAR1, TACR1, TBXA2R, XCR1
